Paper: PMC12595495
Gene lists read by software from the paper's tables and supplementary files (Rummagene). Names were converted to human gene symbols, whatever the organism studied; row order is not kept.

Column: pnas.2522646122.sd01.xlsx-Sheet1-gene_name
Genes (1700): AARS1, ABCB9, ABCE1, ABCF1, ABCF2, ABHD11, ABHD14B, ABI1, ACAA1, ACAA2, ACACA, ACAT2, ACIN1, ACLY, ACP1, ACTL6A, ACTN1, ACTN4, ACTR1A, ACTR1B, ACTR2, ACTR3, ACTRT3, ADAR, ADNP, ADRM1, ADSS1, ADSS2, AGFG1, AGO2, AGPS, AGR2, AHCY, AHDC1, AHNAK, AHSA1, AIMP1, AIMP2, AIP, AK1, AKAP8, AKAP8L, AKR1C2, AKR1C3, AKR1D1, AKT1, ALDH16A1, ALDH18A1, ALDOA, ALKBH5, ALYREF, ANKFY1, ANKRD31, ANP32B, ANP32E, ANXA11, ANXA4, ANXA5, ANXA7, AP1B1, AP1G1, AP1G2, AP1M1, AP1M2, AP1S1, AP2A1, AP2A2, AP2B1, AP2M1, AP2S1, AP3B1, AP3D1, AP3M1, APEX1, API5, APIP, APRT, AQR, ARCN1, ARF4, ARF5, ARF6, ARFGAP1, ARFGAP2, ARFIP1, ARHGAP35, ARHGDIA, ARHGEF16, ARID1A, ARID3A, ARL1, ARL6IP4, ARPC1A, ARPC1B, ARPC2, ARPC3, ARPC4, ARPC5, ASNS, ASS1, ATAD2, ATAD3A, ATG16L2, ATG4B, ATIC, ATP2A2, ATP2B3, ATP5F1A, ATP5F1B, ATP5F1C, ATP5MF, ATP5PO, ATP6V1A, ATP6V1C1, ATXN2L, AURKA, AURKB, BAG3, BAG6, BANF1, BAZ1A, BAZ1B, BCAP31, BCAS2, BCCIP, BCL9L, BCLAF1, BCOR, BLM, BLVRA, BLVRB, BMS1, BOLA2, BPNT1, BPTF, BRAT1, BRF1, BRIX1, BROX, BTF3, BTF3L4, BUB3, BUD31, BYSL, BZW1, BZW2, C11orf98, C1QBP, C1orf35, C9orf78, CACYBP, CAD, CALCOCO2, CALML5, CAMK4, CAMLG, CAND1, CANX, CAP1, CAPG, CAPN1, CAPRIN1, CAPZA1, CAPZB, CARHSP1, CARM1, CASP14, CAT, CBFA2T2, CBR1, CBX1, CBX3, CBX5, CCAR1, CCAR2, CCDC124, CCDC137, CCDC22, CCDC47, CCDC6, CCDC86, CCT2, CCT3, CCT4, CCT5, CCT6A, CCT7, CCT8, CD2BP2, CDC37, CDC40, CDC42, CDC42BPB, CDC5L, CDC73, CDK1, CDK2, CDK4, CDK5, CDK9, CDV3, CEBPB, CELF1, CENPE, CEP290, CETN2, CFDP1, CFL1, CGGBP1, CGN, CHAMP1, CHCHD3, CHD1, CHD4, CHERP, CHLSN, CHMP1A, CHMP4B, CHORDC1, CHTF8, CHTOP, CIAO1, CIRBP, CKS1B, CKS2, CLIC1, CLIC3, CLINT1, CLIP1, CLK3, CLPX, CLTA, CLTB, CLTC, CLUH, CMAS, CMBL, CMPK1, CNDP2, CNN2, CNOT1, COL11A1, COPA, COPB1, COPB2, COPE, COPG1, COPG2, COPS2, COPS6, COPZ1, CORO1A, CORO1B, CORO7, CPNE1, CPNE3, CPSF1, CPSF2, CPSF3, CPSF4, CPSF6, CPSF7, CRABP2, CREBBP, CRIP2, CRIPT, CRKL, CRNKL1, CROCC, CS, CSDE1, CSE1L, CSK, CSNK1A1, CSNK2B, CSRP1, CSTB, CSTF1, CSTF2, CSTF3, CTBP1, CTBP2, CTNNA1, CTNNBL1, CTNND1, CTR9, CTTN, CTTNBP2, CUL1, CUL2, CUL3, CUL4A, CUL9, CWF19L1, CXorf38, CYC1, CYFIP1, CZIB, DAP3, DARS1, DAZAP1, DBI, DBN1, DBNL, DBR1, DCAF13, DCAF7, DCD, DCPH1, DCTN1, DCTN2, DCXR, DDB1, DDB2, DDOST, DDX1, DDX17, DDX18, DDX20, DDX21, DDX23, DDX24, DDX27, DDX39A, DDX39B, DDX41, DDX42, DDX46, DDX47, DDX5, DDX54, DDX56, DDX6, DECR1, DEK, DENR, DFFA, DHCR7, DHX15, DHX16, DHX29, DHX30, DHX36, DHX38, DHX40, DHX8, DHX9, DIAPH1, DICER1, DIMT1, DIPK2A, DIS3, DKC1, DLAT, DLD, DLST, DNAAF5, DNAH10, DNAJA1, DNAJA2, DNAJB1, DNAJC2, DNAJC7, DNAJC8, DNAJC9, DNM2, DNMT1, DNPEP, DNTTIP1, DPF2, DPYSL2, DRG1, DSG1, DSP, DST, DSTN, DTYMK, DUSP11, DUSP19, DUSP23, DUT, DYNC1H1, DYNC1I2, DYNC1LI2, DYNLL1, DYNLT1, EBNA1BP2, ECH1, ECHS1, EDC4, EDF1, EEF1A2, EEF1B2, EEF1D, EEF1E1, EEF1G, EEF2, EEFSEC, EFTUD2, EGF, EHD1, EHD4, EIF2A, EIF2AK2, EIF2B2, EIF2B4, EIF2B5, EIF2S1, EIF2S2, EIF3A, EIF3B, EIF3D, EIF3E, EIF3F, EIF3G, EIF3H, EIF3I, EIF3K, EIF3L, EIF3M, EIF4A1, EIF4A3, EIF4B, EIF4E, EIF4G1, EIF4G2, EIF4H, EIF5, EIF5A, EIF5B, EIF6, ELAC2, ELAVL1, ELOA, ELOB, ELOC, ELP2, EMC2, EMD, EMG1, EMSY, ENO1, ENSA, ENY2, EP300, EPB41L5, EPM2AIP1, EPPK1, EPRS1, EPS15L1, EPS8L2, ERH, ESD, ESR1, ESRP1, ESRP2, ESRRA, ESYT1, ETF1, ETFA, EVPL, EWSR1, EXD2, EXOC3, EXOSC10, EXOSC2, EXOSC4, EXOSC7, EZR, FABP5, FAF2, FAM120A, FAM120C, FAM32A, FAM50A, FANCI, FARSA, FARSB, FASN, FASTKD2, FASTKD4, FAU, FBL, FBLL1, FBP1, FBRS, FBXL18, FDPS, FEN1, FERMT2, FHL1, FIP1L1, FKBP1A, FKBP3, FKBP4, FLAD1, FLII, FLNA, FLNB, FLOT1, FLYWCH2, FMR1, FOXA1, FSCN1, FTSJ3, FUBP1, FUBP3, FUS, FXR1, FXR2, FYCO1, G3BP1, G3BP2, G6PD, GADD45GIP1, GAK, GALK1, GAPDH, GART, GATA3, GATAD1, GATAD2A, GATAD2B, GBE1, GCA, GCN1, GDI2, GEMIN4, GEMIN5, GET3, GET4, GFPT1, GIPC1, GIPC2, GLRX3, GMFB, GMPS, GNA13, GNAS, GNL1, GNL2, GNL3, GOLGA2, GOT2, GPD2, GPI, GPRC5C, GPS1, GRB2, GREB1, GREB1L, GRHL2, GRPEL1, GRSF1, GRWD1, GSE1, GSPT1, GSR, GSTK1, GSTM3, GTF2F1, GTF2F2, GTF2I, GTF3C1, GTF3C2, GTF3C3, GTF3C4, GTF3C5, GTPBP2, GTPBP4, GYS1, H1-0, H1-10, H1-2, H1-4, H1-5, H2AC21, H3-7, H4C1, HACD3, HADHA, HADHB, HARS1, HAT1, HBZ, HCFC1, HDAC1, HDAC2, HDGF, HDGFL2, HDLBP, HEATR1, HEATR6, HELLS, HEXIM1, HGS, HID1, HINT1, HINT2, HIP1R, HK1, HMCES, HMG20B, HMGB1, HMGB2, HMGB3, HMGN1, HMGN2, HNRNPA0, HNRNPA2B1, HNRNPA3, HNRNPAB, HNRNPD, HNRNPDL, HNRNPF, HNRNPH1, HNRNPH2, HNRNPH3, HNRNPK, HNRNPL, HNRNPLL, HNRNPM, HNRNPR, HNRNPU, HNRNPUL1, HNRNPUL2, HOXC13, HP1BP3, HRG, HSD17B10, HSD17B4, HSP90AA1, HSP90AB1, HSPA4, HSPA5, HSPA6, HSPA8, HSPA9, HSPB1, HSPB6, HSPD1, HSPH1, HTATSF1, HUWE1, IARS1, IARS2, IDH1, IDH2, IDH3A, IDI1, IFT25, IK, IL33R, ILF2, ILF3, ILK, ILKAP, IMMT, IMPDH2, INF2, INPP4A, INPP4B, IPO4, IPO7, IQGAP1, IRF2BP2, IRF2BPL, ISG15, ISOC1, ITGB4, JPT1, JUNB, JUP, KARS1, KATNAL2, KCMF1, KDM1A, KDM2A, KDM5A, KHDRBS1, KHSRP, KIF23, KIF2A, KIF2C, KIF5B, KLC1, KPNA1, KPNA2, KPNA3, KPNB1, KRT18, KTN1, LANCL1, LARP1, LARP4, LARP4B, LARP7, LARS1, LAS1L, LASP1, LDB1, LDHA, LEO1, LGALS3, LIMA1, LLGL2, LLPH, LMNA, LMNB1, LMNB2, LMX1B, LRPPRC, LRRC47, LRRC59, LSM12, LSM14B, LSM3, LSM4, LTA4H, LUC7L, LUC7L2, LUC7L3, LXN, LYPLA1, LYPLA2, MACROH2A1, MACROH2A2, MAGED2, MAGOHB, MAP4, MAPK1, MAPK14, MAPK3, MAPRE1, MAT2A, MATR3, MAU2, MAZ, MBD3, MBNL1, MCCC2, MCM2, MCM3, MCM3AP, MCM4, MCM5, MCM6, MCM7, MCMBP, MCTS1, MDC1, MDH1, MDH2, MED15, MED16, MED23, MED27, MEMO1, MEPCE, METTL1, MFAP1, MGAM, MGMT, MIA2, MICAL3, MID1IP1, MIDEAS, MIF, MIS18A, MIS18BP1, MISP, MKI67, MLF2, MMS19, MNAT1, MOCS3, MOGS, MOK, MORC3, MORF4L1, MOV10, MPG, MPHOSPH8, MRPL1, MRPL11, MRPL12, MRPL13, MRPL14, MRPL15, MRPL16, MRPL17, MRPL18, MRPL2, MRPL20, MRPL21, MRPL22, MRPL24, MRPL27, MRPL28, MRPL3, MRPL32, MRPL37, MRPL38, MRPL39, MRPL4, MRPL40, MRPL41, MRPL43, MRPL44, MRPL45, MRPL46, MRPL47, MRPL48, MRPL49, MRPL50, MRPL51, MRPL52, MRPL57, MRPL58, MRPL9, MRPS10, MRPS11, MRPS14, MRPS16, MRPS17, MRPS2, MRPS21, MRPS22, MRPS23, MRPS24, MRPS27, MRPS33, MRPS34, MRPS35, MRPS5, MRPS7, MRPS9, MRTO4, MSH2, MSH6, MSI2, MTA1, MTA2, MTA3, MTDH, MTHFD1, MTPN, MTREX, MYBBP1A, MYEF2, MYH10, MYH14, MYH9, MYL6, MYO1B, MYO1C, MYO6, MYOF, MYOZ1, NAA10, NAA15, NACA, NACC1, NAGK, NAMPT, NANS, NAP1L1, NAPA, NARS1, NAT10, NCBP1, NCBP2, NCKAP1, NCOA3, NCOA5, NCOR1, NCOR2, NEDD8, NELFA, NELFB, NELFCD, NELFE, NFIC, NFS1, NHERF1, NHP2, NIP7, NKRF, NMD3, NME1, NME2, NMT1, NOB1, NOC2L, NOC4L, NOL11, NOL6, NOL9, NOLC1, NONO, NOP14, NOP16, NOP2, NOP56, NOP58, NOP9, NOSIP, NPEPPS, NPLOC4, NPM1, NPM3, NQO1, NR2F6, NRBP1, NRIP1, NSA2, NSF, NSUN2, NSUN5, NT5C2, NTPCR, NUCKS1, NUCLEOLIN, NUDC, NUDCD1, NUDCD2, NUDT15, NUDT16L1, NUDT21, NUDT5, NUMA1, NUMB, NUP155, NUP205, NUP37, NUP93, NUTF2, NXF1, OGT, OIP5, OLA1, OSTF1, OTUB1, P4HB, PA2G4, PABPC1, PABPC4, PABPN1, PAFAH1B1, PAFAH1B3, PAICS, PAIP1, PAK2, PAPSS1, PAPSS2, PARD6B, PARN, PARP1, PATZ1, PAWR, PAXIP1, PCBP1, PCBP2, PCF11, PCID2, PCIF1, PCK2, PCMT1, PCNA, PCNP, PDAP1, PDCD11, PDCD5, PDCD6, PDCD6IP, PDE1A, PDHB, PDIA3, PDIA6, PDLIM1, PDLIM5, PDLIM7, PDS5A, PDS5B, PDXDC1, PEBP1, PEF1, PELP1, PES1, PFDN1, PFDN2, PFDN4, PFDN5, PFKL, PFKP, PFN1, PFN2, PGAM5, PGD, PGK1, PGP, PHB1, PHB2, PHF12, PHF14, PHPT1, PIAS3, PICALM, PIN1, PIN4, PITPNB, PITRM1, PKM, PKMYT1, PKP3, PLAA, PLCG1, PLEC, PLK1, PLRG1, PM20D2, PMM2, PNKP, PNN, PNO1, PNP, POF1B, POGZ, POLD1, POLD2, POLDIP2, POLG, POLR1C, POLR2A, POLR2B, POLR2C, POLR2H, POLR2I, POP1, PPA2, PPAN, PPHLN1, PPIA, PPIB, PPID, PPIE, PPIH, PPIL1, PPIL3, PPIL4, PPM1G, PPP1CA, PPP1CB, PPP1R10, PPP1R12A, PPP1R8, PPP2R1A, PPP2R2A, PPP2R5C, PPP2R5D, PPP3CA, PPP4R3A, PPP6C, PQBP1, PRAM1, PRDX1, PRDX2, PRDX4, PRDX5, PRDX6, PREB, PREX1, PRKAA1, PRKAG1, PRKAR1A, PRKCD, PRKCE, PRKDC, PRKRA, PRKRIP1, PRMT1, PRMT5, PRMT6, PRP4K, PRPF19, PRPF3, PRPF31, PRPF38A, PRPF38B, PRPF4, PRPF40A, PRPF6, PRPF8, PRRC2A, PSIP1, PSMA1, PSMA2, PSMA3, PSMA4, PSMA5, PSMA6, PSMA7, PSMB1, PSMB2, PSMB4, PSMB5, PSMB6, PSMC1, PSMC2, PSMC3, PSMC4, PSMC5, PSMC6, PSMD1, PSMD10, PSMD11, PSMD12, PSMD13, PSMD14, PSMD2, PSMD3, PSMD4, PSMD5, PSMD6, PSMD7, PSMD8, PSMD9, PSME1, PSME2, PSME3, PSMF1, PSMG1, PSPC1, PTBP1, PTBP3, PTCD3, PTDSS1, PTGES3, PTPA, PTPN1, PTPN11, PTPRF, PTRH2, PUF60, PUM1, PUM2, PURA, PURB, PUS7, PWP1, PXDN, PXN, PYCARD, PYCR1, PYCR3, PYGB, PYM1, QKI, RAB10, RAB14, RAB21, RAB7A, RABIF, RACK1, RAD21, RAD23B, RAD50, RAE1, RAI1, RALY, RAMAC, RAN, RANBP1, RANGAP1, RARG, RARS1, RAVER1, RBBP4, RBBP6, RBBP7, RBM10, RBM12, RBM12B, RBM14, RBM15, RBM17, RBM22, RBM25, RBM28, RBM3, RBM33, RBM39, RBM4, RBM42, RBM45, RBM47, RBM4B, RBM5, RBM8A, RBMX, RBMXL1, RBPMS, RCC1, RCC2, RCL1, RCOR1, RDH11, RDX, RECQL, RECQL5, RELA, RFC2, RFC4, RFC5, RGS1, RIF1, RING1, RIOX1, RIPK2, RNF113A, RNF114, RNF20, RNF40, RNGTT, RNH1, RNMT, RNPS1, RPA1, RPA2, RPA3, RPF2, RPL10, RPL10A, RPL11, RPL12, RPL13, RPL14, RPL15, RPL17, RPL18, RPL18A, RPL19, RPL21, RPL22, RPL23, RPL23A, RPL24, RPL27, RPL27A, RPL28, RPL29, RPL3, RPL30, RPL31, RPL32, RPL34, RPL35, RPL35A, RPL36, RPL36AL, RPL37A, RPL38, RPL4, RPL5, RPL6, RPL7, RPL7A, RPL7L1, RPL8, RPL9, RPLP1, RPLP2, RPN1, RPN2, RPP30, RPRD1A, RPRD1B, RPRD2, RPS11, RPS12, RPS13, RPS14, RPS15, RPS15A, RPS16, RPS17, RPS18, RPS19, RPS2, RPS20, RPS21, RPS23, RPS24, RPS25, RPS27, RPS27L, RPS28, RPS29, RPS3, RPS3A, RPS4X, RPS5, RPS6, RPS6KA1, RPS6KA5, RPS6KB1, RPS7, RPS8, RPS9, RPSA, RRBP1, RRM1, RRM2, RRP1, RRP12, RRP15, RRS1, RSL1D1, RTCA, RTCB, RTF1, RTF2, RTRAF, RUVBL1, RUVBL2, RXRA, RYR2, S100A10, S100A11, S100A13, S100A16, S100A8, S100A9, S100P, SACK1H, SAFB, SAFB2, SAP18, SAR1B, SARNP, SART1, SART3, SBDS, SCAF11, SCAF4, SCAF8, SCD, SCP2, SCYL1, SCYL2, SCYL3, SEC13, SEC16A, SEC22B, SEC23A, SEC23B, SEC24C, SEC31A, SEC61A1, SEC61G, SERBP1, SERPINH1, SF1, SF3A1, SF3A2, SF3A3, SF3B1, SF3B2, SF3B3, SF3B4, SF3B5, SF3B6, SFN, SFPQ, SH3GL1, SH3GLB2, SHMT1, SHMT2, SIN3A, SIN3B, SIRT6, SKIC8, SKP1, SLC25A6, SLC4A1AP, SLFN5, SLIRP, SLTM, SLX9, SMAD2, SMARCA2, SMARCA4, SMARCA5, SMARCB1, SMARCC1, SMARCC2, SMARCD2, SMARCE1, SMC1A, SMC2, SMC3, SMC4, SMCHD1, SMS, SMU1, SMYD3, SND1, SNRNP200, SNRNP27, SNRNP40, SNRNP70, SNRPA, SNRPA1, SNRPB2, SNRPC, SNRPD1, SNRPD2, SNRPD3, SNRPE, SNRPF, SNU13, SNW1, SNX1, SNX27, SNX5, SON, SORD, SPATA31G1, SPOUT1, SPR, SPTAN1, SPTBN1, SQSTM1, SREK1, SRI, SRM, SRP14, SRP54, SRP68, SRP72, SRP9, SRPK2, SRPRB, SRR, SRRM1, SRRM2, SRRT, SRSF1, SRSF10, SRSF11, SRSF2, SRSF3, SRSF4, SRSF5, SRSF6, SRSF7, SRSF9, SSB, SSBP1, SSR4, SSRP1, SSU72, STAG2, STAM, STAM2, STAMBP, STARD10, STAT1, STAT3, STAU1, STIP1, STK38, STMN1, STRAP, STRBP, STRN4, STT3A, STUB1, STXBP2, SUB1, SUCLA2, SUGP2, SUGT1, SULT2B1, SUMO1, SUMO2, SUPT16H, SUPT5H, SUPT6H, SYMPK, SYNCRIP, TAB1, TAF15, TAGLN2, TALDO1, TANC2, TARDBP, TBCA, TBCB, TBCE, TBK1, TBL1XR1, TBL2, TBL3, TBX2, TCEA1, TCERG1, TCF25, TCP1, TEX10, TFAP2C, TFRC, THEM6, THOC2, THOC6, THOC7, THRAP3, THUMPD1, TIA1, TIAL1, TJP1, TK1, TKT, TLE3, TLE5, TLK2, TLN1, TMA16, TMCO1, TMOD3, TMPO, TMSB4X, TNIP1, TNIP2, TNPO1, TNPO3, TOMM34, TOP1, TOP2A, TOP2B, TP53, TPD52L1, TPI1, TPM1, TPM3, TPM4, TPR, TPT1, TPX2, TRA2A, TRA2B, TRAF2, TRAP1, TRIM23, TRIM24, TRIM25, TRIM28, TRIM33, TRIP6, TRIR, TRMT112, TRPS1, TSEN34, TSEN54, TSFM, TSG101, TSLIG3A, TSLIG3B, TSN, TSR1, TST, TTC9C, TTK, TTLL12, TUBA1C, TUBAL3, TUBB, TUBB3, TUBB4B, TUBB6, TUFM, TWF1, TXLNA, TXN, TXNDC17, TXNL1, TXNRD1, U2AF1, U2AF2, U2SURP, UBA1, UBAP2, UBAP2L, UBE2C, UBE2I, UBE2L3, UBE2M, UBE2T, UBE2Z, UBL4A, UBR4, UBR7, UBTF, UBXN1, UFD1, UFM1, UGDH, UHRF1, UNC45A, UPF1, UQCRC2, USP10, USP11, USP14, USP3, USP32, USP39, USP48, USP5, USP7, USP8, UTP14A, UTP18, VAPA, VAPB, VARS1, VASP, VBP1, VCP, VDAC2, VIRMA, VPS26A, VPS29, VPS35, VPS45, VPS4A, VRK1, VTA1, VWA3A, WARS1, WBP11, WBP2, WDHD1, WDR1, WDR12, WDR18, WDR33, WDR36, WDR46, WDR5, WDR82, WIZ, WRNIP1, XPO1, XPO5, XPOT, XRCC1, XRCC5, XRCC6, XRN2, XTBD1, YARS1, YBX1, YBX3, YLPM1, YPEL5, YTHDC1, YTHDF1, YTHDF2, YWHAB, YWHAE, YWHAG, YWHAH, YWHAQ, YWHAZ, YY1, ZBTB9, ZC3H14, ZC3H15, ZC3H18, ZC3H4, ZC3HAV1, ZEB1, ZFR, ZFYVE16, ZGPAT, ZMIZ1, ZMIZ2, ZMYM2, ZNF157, ZNF207, ZNF217, ZNF326, ZNF384, ZNF385A, ZNF512B, ZNF638, ZNF787, ZNRD2, ZYX
